Paper: PMC12276907
Gene lists read by software from the paper's tables and supplementary files (Rummagene). Names were converted to human gene symbols, whatever the organism studied; row order is not kept.

Column: nihms-2088044.nxml-Table_2-CpG_site
Genes (10): AIM2, ATL3, BAIAP2, COL23A1, DDR1, FLYWCH1, IQSEC1, LRP5, RPS6KA2, SLC1A5

Column: nihms-2088044.nxml-Table_2-EWASlog10_p
Genes (9): AIM2, ATP13A4, BAIAP2, C11orf24, FLYWCH1, IL6, IL6ST, PLAAT3, RNASET2

Column: NIHMS2088044-supplement-MMC2.xlsx-Table_S6-Unnamed_2
Genes (88): ABCA3, ABCC2, ADCY7, AIM2, AMBRA1, AMPD3, ANKS3, APOBR, ATAT1, ATL3, BAZ1B, BCL2, BLK, BORCS5, CA5A, CACHD1, CALHM1, CAMP, CAPZB, CCDC177, CD81, CDC42BPB, CLNK, COL23A1, CPNE2, DENND4B, EHD1, EMC1, FOXK2, FOXP1, FRMD4A, GARRE1, GLIS1, GNB1, GPRIN3, HRC, INPP5A, IQSEC1, ITPKB, KIAA1549L, KIF21B, KLHL18, LAPTM4A, LRP5, LRRK1, LRRN4, MAN2A2, MOB3A, MRTFA, MUS81, MYH10, MYO1G, MYO5C, NBEAL2, NOP58, NPFFR1, OXER1, P4HB, PIM1, PITPNM2, PLBD1, PLEK2, POLK, POU2F2, RPS6KA2, RTP5, SAMM50, SCAP, SCIMP, SELPLG, SKI, SLC29A3, SLC7A11, SLC7A5, SOBP, SOCS3, SORL1, SUGCT, SYPL1, TOP1MT, TRAF1, TRIM71, VARS1, VMP1, WRAP73, XXYLT1, ZFYVE28, ZNRF2

Column: NIHMS2088044-supplement-MMC2.xlsx-Table_S7-Unnamed_24
Genes (7): CUX1, IL6R, IQSEC1, ITPKB, KIAA1549L, LRP5, SCAP

Column: NIHMS2088044-supplement-MMC2.xlsx-Table_S8-Unnamed_4
Genes (51): ABCG1, ACSF3, ADCY7, AIM2, ATL3, BAIAP2, BANP, BLK, CA5A, CDC42BPB, COL23A1, CPNE2, DDR1, EHD1, FLYWCH1, FRMD4A, GNB1, GPRIN3, HRC, HTR3A, ICA1, IQSEC1, KCNAB2, KIAA1549L, LAPTM4A, LRP5, LYN, MOB3A, MPRIP, MRTFA, MUS81, MYO5C, NPFFR1, OXER1, PHOSPHO1, PITPNM2, POLK, RPS6KA2, RTP5, SAMM50, SBNO2, SCIMP, SELPLG, SLC1A5, SLC7A11, SOCS3, TRAF1, TRIM71, VARS1, VMP1, ZEB2

Column: NIHMS2088044-supplement-MMC2.xlsx-Table_S8-Unnamed_8
Genes (1169): AAK1, ABCA1, ABCB1, ABCB4, ABCG1, ABHD4, ABHD5, ABLIM1, ACBD3, ACE, ACSL1, ACSM3, ACVR1, ADAM19, ADAM23, ADAM28, ADAMTS1, ADAMTS10, ADAMTS6, ADARB1, ADCY3, ADD2, ADGRG1, ADGRG5, ADGRL1, ADM, ADRB2, AEBP1, AFF3, AGAP1, AGFG2, AGPAT3, AGPAT4, AGPAT5, AIDA, AIM2, AJM1, AKAP12, AKAP6, AKT1, ALDH5A1, ALPK1, ALPL, ALS2CL, AMD1, AMFR, AMIGO1, AMPD2, ANGPT1, ANGPTL6, ANK2, ANXA3, AOC2, AOC3, AP1S3, AP3M2, APBA2, APBB1, APBB2, APOL1, APOL6, APPL1, AQP3, ARHGAP17, ARHGAP24, ARHGAP42, ARHGAP44, ARK2C, ARL4C, ARL4D, ARVCF, ASF1B, ATG2A, ATG9B, ATOSA, ATP10A, ATP10D, ATP13A4, ATP1A1, ATP6V0E2, ATP8A1, ATP8B2, AXIN2, AZIN2, B3GALT2, B3GAT1, B3GNT9, B4GALT1, BACE2, BACH2, BAG3, BAIAP2, BANK1, BANP, BCAR3, BCAS4, BCL11A, BCL11B, BCL7A, BCL9L, BEND4, BEND5, BEND7, BHLHE41, BICD1, BIRC3, BLK, BLNK, BMF, BMP2K, BMP3, BOC, BOK, BTK, BTLA, C11orf24, C12orf42, C16orf54, C1QB, C1QC, C1orf21, C2, CA5B, CA8, CABIN1, CACFD1, CACHD1, CACNA1A, CACNA1E, CACNA1I, CACNA2D2, CACNB1, CACNB4, CALR, CAMK2D, CAMK4, CAPN3, CARD6, CASP1, CASP5, CASS4, CBFA2T3, CBLB, CBLN3, CBX7, CCDC106, CCDC187, CCDC191, CCDC24, CCDC28B, CCDC32, CCDC50, CCDC85C, CCDC88A, CCL4, CCL5, CCN2, CCND2, CCNG2, CCR4, CCR6, CCR7, CD160, CD180, CD19, CD1A, CD1C, CD2, CD200, CD22, CD226, CD24, CD247, CD248, CD27, CD274, CD28, CD34, CD37, CD3D, CD3E, CD3G, CD4, CD40, CD40LG, CD5, CD6, CD7, CD70, CD72, CD74, CD79A, CD79B, CD80, CD81, CD83, CD96, CDC25B, CDC42BPB, CDCA7L, CDK14, CDK19, CDK20, CELSR1, CEP41, CEP43, CEP78, CFAP36, CFAP45, CHD3, CHL1, CHMP1B, CHMP6, CHMP7, CHN1, CHST10, CHST12, CHST15, CIAPIN1, CIITA, CIMAP2, CISH, CLCN4, CLCN6, CLDND1, CLDND2, CLEC17A, CLEC20A, CLIC3, CLIC4, CLIC5, CLMB, CLMN, CLN8, CLXN, CNFN, CNNM3, CNPY3, CNR2, CNTNAP1, CNTNAP2, COBLL1, COCH, COL19A1, COL23A1, COL4A3, COL4A4, COL9A2, COLQ, CORO2B, CPA3, CPNE2, CPNE5, CPPED1, CR2, CRB2, CRIP3, CST7, CTLA4, CTNNBIP1, CTSW, CX3CR1, CXCR3, CXCR5, CXXC5, CYB561, CYB561A3, CYB5R2, CYTH1, DAAM2, DAZL, DBNDD1, DCHS1, DDR1, DEGS2, DENND2D, DENND5B, DEPDC5, DERL3, DGKA, DHCR24, DHRS3, DHX40, DICER1, DIPK1B, DIRAS1, DLEC1, DLG5, DLGAP3, DMD, DMKN, DNAJC10, DNAJC5B, DNASE2, DNMBP, DNMT3A, DOCK4, DOCK9, DOK7, DOP1B, DPEP2, DPEP3, DPF3, DPP4, DRAM2, DSC2, DSP, DTHD1, DTX1, DTX3, DTX4, DUS2, DUSP15, DUSP16, DUSP2, DUSP22, DUSP3, DYNC2I2, DYRK2, DYRK4, DYSF, E2F5, EAF2, EBF1, EBF4, EBI3, ECHDC2, EDA, EDAR, EEIG1, EHD1, EHD3, EIF2AK3, ELK3, ELL3, ELOVL4, ELOVL6, EML6, ENAH, ENO2, ENOSF1, ENPP5, EOMES, EPB41L2, EPHA1, EPHA10, EPHA4, EPHX2, EPN2, ERBB2, ESPNL, ESYT2, EVL, EZR, F2R, F5, FA2H, FAABTP, FAAH2, FADS3, FAM111B, FAM131A, FAM153A, FAM167A, FAM171A1, FAM174A, FAM177B, FAM20A, FAM3C, FAM81A, FANCD2, FARP2, FASLG, FBLN2, FBLN7, FBXL16, FBXL8, FBXO10, FBXO32, FCER1A, FCER2, FCGR1A, FCGRT, FCHSD2, FCMR, FCRL1, FCRL2, FCRL3, FCRL5, FCRL6, FCRLA, FEZ1, FFAR2, FGD2, FGFBP2, FHIT, FLT3LG, FLVCR2, FLYWCH1, FMO1, FMOD, FNDC11, FNDC5, FOXP3, FRMPD3, FUT8, FUZ, FXYD7, FYN, GABARAPL1, GAL3ST4, GALNT14, GALNTL6, GATA2, GATA3, GATM, GBP1, GBP2, GBP4, GBP5, GBP6, GCH1, GCNT1, GCSAM, GDF7, GEN1, GFOD1, GGA2, GIMAP1, GIMAP5, GIMAP6, GK5, GLI1, GLRA3, GNAL, GNB5, GNG3, GNG7, GNLY, GNS, GOLGA7B, GPM6A, GPR15, GPR171, GPR18, GPR183, GPRASP1, GPRIN3, GPT2, GRAMD1C, GRAP, GREM2, GRIK3, GRK3, GUCD1, GYG1, GZMA, GZMB, GZMH, GZMM, H1-2, HABP4, HAPLN3, HDAC5, HDAC9, HDC, HEATR9, HELB, HHEX, HIP1R, HLA-DMA, HLA-DMB, HLA-DOA, HLA-DOB, HLA-DPB1, HLA-DQA1, HLA-DRA, HLA-DRB1, HLF, HNRNPLL, HOPX, HS3ST1, HS3ST3B1, HSF4, HSPA12A, HTR3A, HTR3B, HVCN1, ICOS, ID2, ID3, IDH2, IDS, IFFO2, IFI16, IFNLR1, IFT57, IGFBP4, IGL, IGSF23, IGSF9B, IKZF3, IL10RA, IL11RA, IL1B, IL21R, IL2RA, IL2RB, IL2RG, IL4R, IL6, IL6ST, IL7, IL7R, IMPA2, INKA1, INKA2, INPP4A, INPP4B, INPP5A, INPP5F, IP6K1, IPCEF1, IQSEC1, IRAG2, IRF4, IRF8, ITGA6, ITGB1, ITK, ITM2C, ITPK1, ITPKB, ITPR1, ITPRIPL1, JADE3, JAK3, JAM3, JUN, KAT8, KBTBD8, KCNAB2, KCNG1, KCNH2, KCNH8, KCNIP2, KCNJ11, KCNJ15, KCNN4, KHDRBS2, KIAA0408, KIF27, KIF5C, KLF8, KLHDC4, KLHL14, KLHL21, KLHL3, KLK1, KLK2, KLRB1, KLRC1, KLRD1, KLRF1, KLRG1, KLRK1, KMO, KPNB1, KREMEN1, L1CAM, LAMA5, LAMC1, LARGE1, LARGE2, LAT, LCK, LCN10, LDHB, LDLRAP1, LEF1, LEPROTL1, LGR6, LILRA4, LIMD1, LIMK1, LIMK2, LLGL2, LMBRD1, LMNB1, LMO7, LPAR5, LPCAT1, LPCAT3, LRIG1, LRP5, LRRC8C, LRRK1, LRRN1, LSR, LTBP3, LY86, LZTS3, MACC1, MACROD2, MAF, MAL, MAN1C1, MAP2, MAP3K20, MAP3K3, MAP3K8, MAP3K9, MAP7, MAPK14, MAPRE3, MATK, MB21D2, MBD4, MCF2L2, MCM5, MEF2C, MEGF6, METTL25B, METTL8, MFGE8, MFHAS1, MFNG, MGAT3, MGAT4A, MGAT5, MICAL3, MID1IP1, MLC1, MLLT3, MLLT6, MMP11, MMP17, MMP28, MOB3B, MORC2, MORC4, MOV10, MOXD1, MPZL1, MS4A1, MS4A2, MS4A4A, MSL3, MTCH1, MTCL1, MTCL2, MTF1, MTSS1, MVD, MYBL1, MYBPC2, MYC, MYLIP, MYO1B, MYO1C, MYO1E, MYO7B, MZB1, N4BP3, NAA40, NAB2, NAT10, NBPF9, NCALD, NCAM1, NCKAP1L, NCOA3, NCOR2, NCR1, NEB, NEFL, NEK7, NELL2, NETO1, NFATC4, NFX1, NHS, NIBAN3, NINJ1, NIPAL3, NIPAL4, NIPSNAP3B, NKG7, NKX6-3, NLRC3, NLRC4, NLRP4, NMT2, NMUR1, NOG, NOL4L, NOSIP, NPAS2, NPC1, NPDC1, NRCAM, NT5E, NTNG1, NUP88, NXPH4, OBSCN, OGFRL1, OLFM2, OPN3, OR13A1, OSBPL10, OSBPL3, OSBPL5, OTUD7A, OXER1, OXNAD1, P2RX5, P2RY10, PAFAH2, PALM2AKAP2, PANX2, PAOX, PAQR8, PARM1, PARP1, PARP15, PATJ, PAWR, PAX5, PBX4, PBXIP1, PCBP4, PCDH1, PCDH9, PCNX2, PDCD1LG2, PDE3B, PDE7B, PDGFD, PDLIM1, PDXP, PDZD4, PEBP4, PEG10, PELI1, PFKM, PHACTR1, PHACTR2, PHF19, PHF24, PHGDH, PHLDA3, PHOSPHO1, PI16, PIGR, PIK3C2B, PIK3IP1, PIP5K1B, PITPNM2, PKIG, PLA2G2D, PLAAT3, PLAAT4, PLCG1, PLCG2, PLD4, PLEKHA2, PLEKHB1, PLEKHF1, PLEKHF2, PLEKHG1, PLEKHG3, PLEKHG4, PLEKHG7, PLLP, PLPP3, PLPP5, PLPPR2, PLSCR1, PLSCR3, PLXDC1, PMEPA1, PNOC, PODN, POFUT4, POLD4, POLR2E, POU2AF1, POU2F2, PPM1J, PPP1R14A, PPP1R16B, PPP2R2B, PPTC7, PRAG1, PRCD, PRF1, PRICKLE1, PRKCA, PRKCB, PRKCE, PRKCH, PRKCQ, PRKD1, PRMT5, PRR5, PRR5L, PRRT1, PRSS23, PSD, PTAFR, PTCH1, PTGDR, PTGER2, PTK2, PTK7, PTOV1, PTPN1, PTPN13, PTPN22, PTPN4, PTPRG, PTPRK, PTPRN2, PXDC1, PXK, PYCR3, PYHIN1, QRSL1, QSOX2, RAB30, RAB37, RAB3GAP1, RABEP1, RABEP2, RABGAP1L, RALGPS2, RAPGEF3, RAPGEF5, RARG, RASA3, RASGEF1B, RASGRF1, RASGRF2, RASGRP1, RASGRP3, RASSF1, RB1, RCAN3, RELL1, RFX5, RGCC, RGMB, RHBDD1, RHEX, RHOBTB2, RIPOR1, RNASET2, RNF103, RNF125, RNF144A, RNF157, RNF207, RNF214, ROR1, RORA, RORC, RP9, RPGRIP1, RPS6KA2, RPS6KA5, RRAS2, RRM2, RTP5, RUBCNL, RUNX2, RUNX3, S1PR5, SALL2, SAMD3, SAMM50, SARAF, SATB1, SAV1, SBK1, SCAP, SCIMP, SCML1, SCML4, SCN3A, SCN4A, SCRN1, SCYL1, SDC2, SEC14L1, SEC62, SEL1L3, SEMA4B, SEMA4C, SEMA7A, SENP7, SERHL2, SERINC5, SERPING1, SETBP1, SFXN1, SGCE, SGPP1, SGPP2, SH2D1B, SHISA8, SHMT2, SIAH1, SIGIRR, SIGLEC6, SIPA1L3, SIRPG, SLAMF1, SLAMF7, SLC15A2, SLC16A10, SLC16A4, SLC17A9, SLC1A4, SLC1A5, SLC22A17, SLC23A1, SLC25A42, SLC26A8, SLC2A3, SLC2A4RG, SLC2A5, SLC30A4, SLC38A11, SLC45A3, SLC45A4, SLC4A10, SLC4A4, SLC50A1, SLC5A9, SLC6A16, SLC7A6, SLC9A7, SLCO4A1, SLFN5, SMAP2, SMARCB1, SMC6, SMIM14, SMOC2, SMPD1, SMPD2, SNCB, SNN, SNPH, SNX2, SNX20, SNX22, SNX25, SNX29, SNX32, SNX8, SOBP, SOCS3, SORBS3, SOX12, SOX5, SOX7, SOX8, SP100, SP140, SPAG9, SPEF2, SPEG, SPIB, SPOCK2, SPON2, SPRY1, SPTBN2, SQLE, SQOR, SREBF2, SRMS, SRPK1, SSBP2, SSPN, SSTR3, ST14, ST6GAL1, ST8SIA1, STAMBPL1, STAP1, STARD9, STAT4, STEAP1B, STING1, STK40, STRBP, STUM, STX7, STXBP1, SUSD4, SUSD5, SV2A, SWAP70, SYBU, SYK, SYN3, SYNPO, SYPL1, SYT17, SYTL2, SYVN1, TAP1, TAPT1, TAS1R3, TBC1D4, TBC1D9, TBX21, TBXT, TC2N, TCEA3, TCF3, TCF4, TCF7, TCL1B, TCTN1, TEAD2, TESPA1, TEX35, TFDP2, TFEB, TGFBR3, THEMIS, TIAM1, TIGD3, TIGIT, TIMELESS, TJP3, TLE1, TLE2, TLR10, TLR5, TLR9, TMC8, TMCC1, TMED8, TMEM156, TMEM229B, TMT1A, TMX4, TNFAIP2, TNFRSF13B, TNFRSF13C, TNFRSF18, TNFRSF4, TNFSF9, TNIK, TNRC6C, TNS3, TOGARAM2, TOP1MT, TOP6BL, TP53INP2, TP73, TPD52, TPRG1L, TRABD2A, TRADD, TRAF4, TRAF5, TRAK1, TRAT1, TRIM2, TRIM46, TRIO, TRPM4, TSEN54, TSPAN13, TSPAN14, TSPAN18, TSPAN3, TSPAN33, TSPEAR, TSPOAP1, TST, TTC21A, TTC38, TTC39B, TTC39C, TTC7A, TUBB3, TUBB6, TUNAR, TXK, TXLNB, UBASH3A, UBE2E2, UGT8, USB1, USP20, USP28, USP36, USP46, USP6, USP6NL, UST, UTS2B, UVRAG, UXS1, VAV2, VIPR1, VMP1, VOPP1, VPREB3, VPS26B, VPS37C, VSIG1, VSIR, WASF1, WDFY4, WDR11, WDR86, WEE1, WNK2, WNT10A, WNT16, WNT3, WNT7A, WNT7B, WSCD2, WWP1, XKR8, YARS1, YPEL1, YPEL5, ZAP70, ZBTB25, ZBTB32, ZC3H12D, ZCCHC18, ZCCHC7, ZDHHC21, ZDHHC23, ZFPM1, ZFYVE28, ZHX3, ZNF134, ZNF211, ZNF274, ZNF296, ZNF318, ZNF329, ZNF395, ZNF418, ZNF438, ZNF532, ZNF608, ZNF609, ZNF662, ZNF746, ZNF768, ZNF804A, ZNF814, ZNF821, ZNF831, ZNF860, ZNF875, ZSCAN18

Column: NIHMS2088044-supplement-MMC2.xlsx-Table_S12-Unnamed_13
Genes (15): AMBRA1, AMPD3, BAZ1B, CHD3, CLNK, DDR1, FRMD4A, GLIS1, IL6R, INPP5A, KCNN3, NAV2, RAP1GAP2, RPS6KA2, ZEB2

Column: NIHMS2088044-supplement-MMC2.xlsx-Table_S12-Unnamed_14; NIHMS2088044-supplement-MMC2.xlsx-Table_S12-Unnamed_17
Genes (28): AMBRA1, AMPD3, BANP, BAZ1B, BCL2, CA5A, CHD3, CLNK, COL23A1, CUX1, DDR1, FOXP1, FRMD4A, GLIS1, IL6R, INPP5A, IQSEC1, LYN, MPRIP, NAV2, POLK, RAP1GAP2, RPS6KA2, SCAP, SETDB1, SKI, SLC38A10, ZEB2

Column: NIHMS2088044-supplement-MMC2.xlsx-Table_S13-Unnamed_4
Genes (18): ADAMTS16, ADCY5, AHRR, ANKRD34A, BNC1, CD226, CPN2, ESYT2, KLRC4, MICAL2, OPLAH, PLEKHH3, RAB20, RASGEF1A, RFTN1, STON1-GTF2A1L, TMEM184A, UNKL

Column: NIHMS2088044-supplement-MMC2.xlsx-Table_S15-Table_S14_Results_of_clinically_actionable_drug-gene_interactions; NIHMS2088044-supplement-MMC2.xlsx-Table_S15-Unnamed_1
Genes (6): BCL2, DDR1, IL6R, LYN, PIM1, POU2F2
